Source: Rummagene, which extracts columns of genes from supplementary tables. Genes are given as human symbols even where the study used another organism, and not in the table's order.

Genes (12): ADAD1, BLTP1, CD226, CD244, CD40, CDK6, CLEC16A, ITGAM, KIF5A, MMEL1, NAA25, SH2B3
Column: v1.xml-Table_1-Gene

Paper: PMC3170719
